Paper: PMC6724602
Gene lists read by software from the paper's tables and supplementary files (Rummagene). Names were converted to human gene symbols, whatever the organism studied; row order is not kept.

Column: mbc-30-1272-s004.xlsx-Sheet1-Gene_differentially_expressed_in_cells_overexpressing_the_triple_mutant_allele_of_ANT1
Caption: Click here for additional data file
Genes (182): ABCC10 ABCE1 ACADM ADAMTS1 ADGRB2 AKAP17A ALDH1B1 AMZ2 ANKRD9 ANKZF1 ANO8 AOC2 ARFGAP1 ARL10 ARPC5 ASB1 ATF3 BSDC1 C1orf216 CACNB3 CCND1 CENPT CETN3 CHD3 CHKB CHRD CHTF18 CLSTN3 CORO6 COX6A1 CPT1B CSE1L CWC15 CXCR4 DDX11 DERL3 DGKQ DLD DLX2 DYNLL1 EGR1 EID2B EIF1AX EIF3J ENGASE EOLA2 EZH1 FAM193B FAM219B FASTKD2 FBXO41 FBXO44 FSAF1 FUS GATD1 GCSH GDF7 GINS1 GINS3 GNB4 GPAM GPRASP2 GTF2H4 GTF2H5 H1-2 H2AC25 H2BC21 HAGHL HAUS5 HDAC10 HID1 HNRNPH3 HNRNPM HOOK2 HSPA4L HSPA5 ICAM5 IFNAR1 IGIP IL18BP INPP5J INTS5 IP6K2 ITGA7 JAG2 KCTD7 KDM3A KHDC4 KIF1A KIFC2 KLHL17 LDLR LENG8 LOX LZIC MAN2A2 MAPK15 MAPK1IP1L MESD MOB1A MRPL3 MRPL32 MRPS18C MST1 MT2A NACA NAP1L1 NAT9 NDUFAF4 NEIL1 NET1 NETO2 NIFK NOC3L NOLC1 NRBP2 OXSM PARP2 PDCD4 PDP2 PHF1 PIDD1 PLCXD1 POFUT2 POGZ POLR1G POLR3A PPP1R18 PPP1R3E PPP2R1B PRRT2 PSMA4 QTRT2 RAB7A RBM12 RBM15 RBMX RECQL4 RGS16 RHOT2 RHPN1 RIDA RRN3 SAT1 SEC22B SFPQ SLC25A4 SLC26A6 SLC39A7 SMIM10 SNRPD1 SP1 SRRM2 SRSF3 SRSF7 STAT2 STMN1 STX16 SYVN1 TBP TFAM THBS3 TMEM74B TMUB2 TOR1A TP53RK TPM1 TPM2 TRIAP1 TSFM UNCX VDAC1 WSB1 XPO1 ZBED6 ZC3H11A ZCCHC12 ZFP62 ZFTA ZNF12 ZSWIM8 ZWILCH

Column: mbc-30-1272-s002.xlsx-Sheet1-Gene_differentially_expressed_in_cells_overexpressing_the_wild-type_ANT1
Caption: Click here for additional data file
Genes (16): ATF3 BHLHE40 CITED4 DBP DOLK EGR1 GPR50 H1-2 HID1 HK2 NRN1 OXSM PHLDA2 SFPQ SLC25A4 ZCCHC12

Column: mbc-30-1272-s007.xlsx-oPOSSUM_Results-TF; mbc-30-1272-s003.xlsx-oPOSSUM_Results-TF; mbc-30-1272-s006.xlsx-oPOSSUM_Results-TF
Caption: Click here for additional data file
Genes (63): ARID3A CEBPA CREB1 CTCF E2F1 EBF1 ELF5 ELK1 ELK4 ESR1 ESR2 FEV FOXA1 FOXD1 FOXF2 FOXI1 FOXO3 GABPA HINFP HLF HNF1A HNF1B HNF4A HOXA5 INSM1 IRF1 IRF2 JUN MAX MEF2A NFATC2 NFE2L2 NFIL3 NFKB1 NFYA NHLH1 NKX3-1 NR2F1 NR3C1 NR4A2 PBX1 PLAG1 PPARG REL RELA REST RREB1 RUNX1 SOX9 SP1 SPI1 SPIB SRF SRY STAT1 TBP TBXT TEAD1 TP53 USF1 YY1 ZEB1 ZNF354C

Column: mbc-30-1272-s007.xlsx-EGR1_Binding_Sites-Egr1; mbc-30-1272-s007.xlsx-EGR1_Target_Genes-Gene_ID_s
Caption: Click here for additional data file
Genes (103): ABTB1 ACTG1 ADRM1 AGAP3 ALKBH4 AMH ARHGDIA ARID5A ASPNAT ATP5F1D ATP5IF1 ATP5MK BOP1 CBX4 CCND1 CDC37 CDC42EP1 CDKN2A CEBPB CSK CTBP1 CTXN1 DAZAP1 DBN1 DLX2 DNAJA1 EFHD2 EGLN2 EGR1 ENTREP3 ERF ESRRA FASN FBXL15 FBXW5 FUS GEMIN6 GIPC1 GPR27 GTPBP3 H1-10 H2AC25 HAND1 HES1 HOXB9 ID1 IFRD2 IMP3 JUNB LRATD2 LRFN1 LRP3 MAFB MAP1S MEX3D MICALL1 MID1IP1 MPST MRPS12 NAB2 NACC1 NDUFA11 NDUFB11 NFE2L2 NFKBIB NME3 NOC3L NR2F6 NUBP2 PHLDA2 PNPLA2 POLR1G POLR2L PPP1R10 PPP6R1 PUSL1 RAB7A REXO1 RPS28 RPUSD1 RUVBL2 SAFB SCAF1 SCO2 SCRIB SDF2L1 SETD1A SFPQ SMTN SSBP4 TCF3 TMEM102 TNFSF9 TRAPPC5 ULK1 UNCX VARS1 XPO5 ZC3H18 ZCCHC12 ZFP36L2 ZNF319 ZNF703

Column: mbc-30-1272-s007.xlsx-EGR1_Binding_Sites-Unnamed_1
Caption: Click here for additional data file
Genes (100): ABTB1 ACTG1 ADRM1 AGAP3 ALKBH4 AMH ARHGDIA ARID5A ASPNAT ATP5F1D ATP5IF1 ATP5MK CBX4 CCND1 CDC37 CDC42EP1 CDKN2A CEBPB CSK CTBP1 CTXN1 DAZAP1 DBN1 DLX2 DNAJA1 EFHD2 EGR1 ENTREP3 ERF ESRRA FASN FBXL15 FBXW5 FUS GEMIN6 GIPC1 GPR27 GTPBP3 H1-10 H2AC25 HAND1 HES1 HOXB9 ID1 IFRD2 IMP3 JUNB LRATD2 LRFN1 LRP3 MAFB MAP1S MEX3D MICALL1 MID1IP1 MPST MRPS12 NAB2 NACC1 NDUFA11 NDUFB11 NFE2L2 NFKBIB NME3 NOC3L NR2F6 NUBP2 PHLDA2 PNPLA2 POLR1G POLR2L PPP1R10 PPP6R1 PUSL1 RAB7A REXO1 RPS28 RPUSD1 RUVBL2 SAFB SCAF1 SCRIB SDF2L1 SETD1A SFPQ SMTN SSBP4 TCF3 TMEM102 TNFSF9 TRAPPC5 ULK1 UNCX VARS1 XPO5 ZC3H18 ZCCHC12 ZFP36L2 ZNF319 ZNF703

Column: mbc-30-1272-s005.xlsx-Sheet1-Genes_differentially_expressed_in_cells_overexpressing_the_quadruple_mutant_allele_of_ANT1
Caption: Click here for additional data file
Genes (530): ABHD17A ABTB1 ACADVL ACTG1 ADI1 ADISSP ADRM1 AGAP3 AKAP1 ALDH16A1 ALG3 ALKBH4 ALKBH7 AMFR AMH AMT ANKZF1 ANTKMT AP1G2 AP1M1 AP5B1 APBA3 APRT ARHGDIA ARID5A ARL4A ARMC6 ARPC1B ASB6 ASPNAT ATAD3A ATAD3B ATF3 ATP5F1D ATP5IF1 ATP5MK AURKAIP1 BBC3 BBLN BCKDK BCL10 BCL2L2 BHLHE40 BNIP3 BNIP3L BOP1 BRAT1 BSDC1 BTBD2 BUD23 C16orf86 C19orf25 C1orf115 C1orf216 CA2 CACNB3 CACTIN CALU CAPN10 CAPN15 CARMIL2 CBS CBX4 CCDC106 CCDC124 CCDC142 CCDC71L CCDC85B CCND1 CCNE2 CCNG2 CD320 CDC37 CDC42EP1 CDKN2A CDT1 CEBPB CEP170B CETN3 CFAP298 CHD3 CHEK1 CHKB CHRD CHST2 CHTF18 CIRBP CISH CITED4 CKB CLSTN3 CLUH CMTR1 CNPY2 COA4 COA7 COMTD1 COPS9 CORO1B COX5B COX6A1 CPT1B CPTP CSK CTBP1 CTU2 CTXN1 CXCR4 CYBA DAG1 DAZAP1 DBN1 DDB2 DDX28 DERL3 DHX34 DIPK1B DLX2 DNAJA1 DNAJC19 DNPH1 DOT1L DPM3 DPP9 DUS3L DVL1 DYNLL1 EDF1 EEF2KMT EFHD2 EGLN2 EGR1 ENDOG ENO2 ENTREP3 EPN1 ERF ERRFI1 ESRRA EXOSC4 EZH1 F12 FAAP100 FAHD2A FAM162A FAM174C FAM219B FAM3A FASN FBXL15 FBXL19 FBXO44 FBXW5 FGFRL1 FLYWCH1 FLYWCH2 FUS GANAB GDF7 GDI1 GEMIN6 GINS3 GIPC1 GNA11 GPKOW GPR27 GRWD1 GTPBP3 GTPBP6 H1-0 H1-10 H1-2 H2AC25 H2AX H2BC17 H2BC21 HAND1 HAUS5 HELZ2 HES1 HES4 HES6 HEY2 HILPDA HK2 HMGCR HNRNPAB HNRNPM HOXB9 HOXD13 HSPA13 HSPA1B HSPA5 HSPH1 ID1 ID3 IER2 IFRD2 IGIP IGSF9B IMP3 INCENP ING4 INTS1 INTS5 IQGAP1 IRF2BP1 IRF2BPL ISCA2 ISG15 ISOC2 ITGA7 JKAMP JUNB KAT2A KDM3A KHDC4 KIF1A KIF7 LAMB2 LARS1 LDLR LMNB2 LONP1 LOX LRATD2 LRFN1 LRFN4 LRP3 LRWD1 LSM7 LUC7L3 MAFB MAP1S MAP2K2 MAT2A MBD3 MDM2 MED16 MED25 METRN MEX3D MGST3 MIB2 MICALL1 MID1IP1 MIF MON1B MPLKIP MPST MRM3 MRPL12 MRPL20 MRPL3 MRPL34 MRPL4 MRPL41 MRPL53 MRPL55 MRPS12 MRPS18C MRPS26 MRPS34 MSMO1 MTG2 MVB12A MYBBP1A MYC MZT2A MZT2B NAB2 NACA NACC1 NCAPH2 NCLN NDOR1 NDUFA11 NDUFAB1 NDUFAF3 NDUFB11 NDUFC1 NDUFS6 NDUFS7 NDUFS8 NELFA NET1 NFATC4 NFE2L2 NFKBIB NFKBIL1 NKX2-5 NKX3-1 NME3 NOC3L NOC4L NOL7 NOLC1 NOP16 NOP53 NPIPA1 NR2F6 NSMCE3 NSMF NTMT1 NUBP2 NUDC OGFR OLIG2 PAGR1 PAM16 PAN2 PANK4 PARP2 PARP6 PAXX PBDC1 PCSK1N PDCD4 PFDN2 PGAP6 PHETA1 PHF1 PHLDA2 PHRF1 PIGBOS1 PITX1 PKMYT1 PLCXD1 PLEKHH3 PLPPR3 PMVK PNN PNPLA2 POFUT2 POFUT4 POLD1 POLR1B POLR1G POLR2E POLR2I POLR2L POLRMT PPAN PPDPF PPM1F PPM1N PPP1R10 PPP1R3E PPP2R1B PPP6R1 PRMT2IP PRMT6 PRXL2B PSMA4 PSMD6 PSMD9 PSME3 PTBP1 PTPN18 PUF60 PUM3 PUS1 PUSL1 PYCR3 QTRT1 RAB11B RAB7A RABAC1 RABL6 RANBP3 RANGAP1 RAVER1 RBBP4 RBM12 RBM38 RBM4 RBM42 RETSAT REXO1 RGS16 RHPN1 RNF126 RNF166 RNF215 RNH1 ROMO1 RPL17 RPLP1 RPLP2 RPP38 RPS12 RPS15 RPS28 RPS6KA4 RPUSD1 RRP1 RRP7A RRS1 RUVBL2 SAFB SAMD4B SAPCD2 SBF1 SCAF1 SCAND1 SCARF2 SCD SCO2 SCRIB SDF2L1 SDHAF1 SELENOO SERINC1 SETD1A SF3B4 SFPQ SGTA SHROOM1 SIVA1 SIX2 SLC12A4 SLC25A10 SLC25A4 SLC25A6 SLC2A1 SLC31A1 SLC33A2 SLC39A9 SLC52A2 SLC7A5 SMTN SNAPC5 SNRPD1 SP1 SPATA2 SPATA20 SPATA2L SRRM1 SRSF7 SSBP4 SSR4 STARD3 STARD4 STK36 STX4 SURF2 SYMPK SYP TBL3 TBP TCF3 TEDC1 TELO2 THAP7 THBS3 TIMM13 TIMM44 TLCD5 TLNRD1 TMEM102 TMEM160 TMEM161A TMEM250 TMEM259 TMEM74B TMT1A TMUB1 TMUB2 TNFSF9 TONSL TP53RK TPM1 TRABD TRAPPC5 TRIAP1 TRIB3 TRIP6 TRMT61A TRMU TSC22D4 TSFM TSPO TSPYL4 TSR3 TSSC4 TTLL12 TUG1 TYSND1 UBE2J2 UBXN2B UBXN6 UFM1 ULBP2 ULK1 UNCX UQCC3 UQCR11 URB2 USP21 VARS1 VDAC1 VEGFA VPS51 WDR18 WDR24 WIZ WSB1 XPO5 YDJC YEATS4 ZBED6 ZC3H11A ZC3H18 ZCCHC12 ZCCHC9 ZFP36L2 ZFP62 ZFTA ZKSCAN8 ZNF12 ZNF205 ZNF319 ZNF367 ZNF579 ZNF593 ZNF622 ZNF689 ZNF703 ZNF706 ZNHIT2

Column: mbc-30-1272-s003.xlsx-EGR1_Target_Genes-Gene_ID_s
Caption: Click here for additional data file
Genes (5): DOLK EGR1 PHLDA2 SFPQ ZCCHC12

Column: mbc-30-1272-s006.xlsx-EGR1_Binding_Sites-Egr1; mbc-30-1272-s006.xlsx-EGR1_Binding_Sites-Unnamed_1; mbc-30-1272-s006.xlsx-EGR1_Target_Genes-Gene_ID_s
Caption: Click here for additional data file
Genes (15): ARPC5 CCND1 CWC15 DLX2 EGR1 FUS GPAM NOC3L POLR1G RAB7A RBMX SFPQ STMN1 XPO1 ZCCHC12
